Source: Rummagene, which extracts columns of genes from supplementary tables. Genes are given as human symbols even where the study used another organism, and not in the table's order.

Genes (185): AFF1 ARHGAP35 ARID1B ARID2 ARNT ASH1L ATF2 ATF3 ATF4 ATF7 BCLAF1 BCOR BMI1 BRCA1 BRD9 CBFA2T2 CBFA2T3 CBX1 CBX5 CC2D1A CDC5L CEBPZ CHAMP1 COPS2 CREB3L1 CREM CSDE1 CTBP1 DACH1 DDX20 DEAF1 DNMT1 DPF2 E2F1 E2F7 E2F8 E4F1 EGR1 EHMT2 ELF1 ELF4 EMSY EP400 ESRRA ETV6 EWSR1 FOXA1 FOXK2 FOXM1 GABPB1 GATAD2A GATAD2B GMEB1 GTF2F1 HDAC1 HDAC2 HDAC3 HDGF HES1 HLTF HMBOX1 IKZF1 ILF3 IRF2 JUNB KAT8 KDM1A KDM4B KHSRP KLF16 L3MBTL2 LARP7 LEF1 MBD2 MCM2 MCM3 MCM5 MCM7 MEIS2 MGA MIER1 MITF MLLT1 MNT MTA1 MTA2 MTA3 MYBL2 MYNN NBN NCOA1 NCOA2 NCOA4 NCOA6 NCOR1 NEUROD1 NFATC3 NFE2 NFIC NFRKB NFXL1 NKRF NONO NR0B1 NR2C1 NR2F1 NR2F6 NR3C1 NRF1 NUFIP1 PHB2 PHF20 PHF21A PKNOX1 POLR2A POLR2B POU5F1 PRDM10 PYGO2 RAD51 RB1 REST RFX1 RLF RNF2 RUNX1 SIN3A SIN3B SKIL SMAD1 SMAD2 SMAD5 SMARCA4 SMARCA5 SMARCC2 SMARCE1 SNIP1 SOX6 SP1 SREBF1 SUPT5H SUZ12 TAF9B TAL1 TARDBP TCF12 TCF7 TCF7L2 THRA THRAP3 TOE1 TRIM24 TRIM25 TRIM28 TRIP13 XRCC3 YBX1 YBX3 ZBED1 ZBTB11 ZBTB2 ZBTB33 ZBTB40 ZBTB5 ZBTB8A ZC3H8 ZEB2 ZFP36 ZFP91 ZHX1 ZKSCAN1 ZMIZ1 ZMYM3 ZNF184 ZNF24 ZNF280A ZNF282 ZNF316 ZNF318 ZNF407 ZNF592 ZNF639 ZNF830 ZSCAN29 ZZZ3
Column: 41586_2020_2493_MOESM5_ESM.xlsx-Supplementary_Table_3a-Unnamed_2
Caption: classical RNA Pol II-associated factors such as TFIID, in reference cell types (Supplementary Table **3**)  | ENCODE phase III ChIP-seq of DNA associated proteins

Genes (281): AFF1 ARHGAP35 ARID1B ARID2 ARID3A ARNT ASH1L ASH2L ATF2 ATF3 ATF4 ATF7 BACH1 BATF BCL11A BCL3 BCOR BHLHE40 BMI1 BRCA1 BRD4 BRD9 CBFA2T2 CBFA2T3 CBFB CBX1 CBX2 CBX3 CBX5 CBX8 CC2D1A CDC5L CEBPB CHAMP1 CHD1 CHD7 CLOCK CREB1 CREB3L1 CREM CTBP1 CTBP2 CTCF CTCFL CUX1 DACH1 DEAF1 DEK DPF2 E2F1 E2F4 E2F6 E2F7 E2F8 E4F1 EBF1 EED EGR1 EHMT2 ELF1 ELF4 ELK1 EMSY EP300 ESR1 ESRRA ETS1 ETV4 ETV6 EZH2 FOS FOSL1 FOSL2 FOXA1 FOXA2 FOXK2 FOXM1 FOXP1 FOXP2 GABPA GABPB1 GATA1 GATA2 GATA3 GATA4 GATAD2A GATAD2B GMEB1 HCFC1 HDAC1 HDAC2 HDAC3 HDGF HES1 HMBOX1 HNF1A HNF4A HNF4G HSF1 IKZF1 IKZF2 IRF1 IRF2 IRF3 IRF4 IRF5 JUN JUNB JUND KDM4B KDM5A KLF16 KLF5 L3MBTL2 LCORL LEF1 MAFF MAFK MAX MAZ MBD2 MEF2A MEF2B MEF2C MEIS2 MGA MIER1 MITF MLLT1 MNT MTA1 MTA2 MTA3 MXI1 MYB MYBL2 MYC MYNN NANOG NBN NCOA1 NCOA2 NCOA3 NCOA6 NCOR1 NEUROD1 NFATC1 NFATC3 NFE2 NFE2L2 NFIB NFIC NFRKB NFXL1 NFYA NFYB NR2C1 NR2C2 NR2F1 NR2F2 NR2F6 NR3C1 NRF1 NUFIP1 PAX5 PAX8 PBX3 PHB2 PHF20 PHF21A PKNOX1 PML POLR2A POLR2B POU2F2 PRDM10 PYGO2 RAD21 RAD51 RB1 RBBP5 RCOR1 RELB REST RFX1 RFX5 RLF RNF2 RUNX1 RUNX3 RXRA SAP30 SETDB1 SIN3A SIN3B SIX5 SKI SKIL SMAD1 SMAD5 SMARCA4 SMARCA5 SMARCB1 SMARCC2 SMARCE1 SMC3 SNIP1 SOX13 SOX6 SP1 SPI1 SREBF1 SREBF2 SRF STAT1 STAT2 STAT3 STAT5A TAF1 TAF7 TAF9B TAL1 TBL1XR1 TBP TBX21 TBX3 TCF12 TCF7 TCF7L2 TEAD4 TFAP4 THAP1 THRAP3 TRIM22 TRIM24 TRIM28 UBTF USF1 USF2 WRNIP1 YY1 ZBED1 ZBTB11 ZBTB2 ZBTB33 ZBTB40 ZBTB5 ZBTB7A ZBTB7B ZEB1 ZEB2 ZFP91 ZFX ZHX1 ZHX2 ZKSCAN1 ZMYM3 ZNF143 ZNF184 ZNF207 ZNF217 ZNF24 ZNF263 ZNF274 ZNF280A ZNF282 ZNF316 ZNF318 ZNF384 ZNF407 ZNF444 ZNF507 ZNF512B ZNF574 ZNF579 ZNF592 ZNF639 ZNF687 ZNF830 ZSCAN29 ZZZ3
Column: 41586_2020_2493_MOESM20_ESM.xlsx-Supplementary_Table_18a-Unnamed_3
Caption: peaks overlapping a cCRE (Extended Data Fig. 3b, Supplementary Note 7, Supplementary Fig. 11a–d, **Supplementary Table 18**)  | Overlap of TF ChIP-seq peaks with cCREs

Genes (114): ARID3A ARNT ASH2L ATF2 ATF7 BACH1 BATF BCL11A BCL3 BHLHE40 BMI1 BRCA1 CBFB CBX5 CHD1 CREM CTCF CUX1 DPF2 E2F4 E2F8 E4F1 EBF1 EED ELF1 ELK1 EP300 ESRRA ETS1 ETV6 FOXK2 GABPA GATAD2B HCFC1 HDAC2 HDGF HSF1 IKZF1 IKZF2 IRF3 IRF4 IRF5 JUNB JUND KLF5 MAFK MAX MAZ MEF2A MEF2B MEF2C MLLT1 MTA2 MTA3 MXI1 MYB NBN NFATC1 NFATC3 NFIC NFXL1 NFYB NR2C1 NR2C2 NR2F1 PAX5 PAX8 PBX3 PKNOX1 POLR2A RAD21 RAD51 RB1 RBBP5 RCOR1 RELB REST RFX5 RUNX3 RXRA SIN3A SIX5 SKIL SMAD1 SMAD5 SMARCA5 SMC3 SPI1 SRF STAT1 STAT3 STAT5A TAF1 TBL1XR1 TBP TBX21 TCF12 TCF7 TRIM22 USF1 WRNIP1 YY1 ZBED1 ZBTB33 ZBTB40 ZEB1 ZNF143 ZNF207 ZNF217 ZNF24 ZNF384 ZNF592 ZNF687 ZSCAN29
Column: 41586_2020_2493_MOESM20_ESM.xlsx-Supplementary_Table_18b-Unnamed_3
Caption: peaks overlapping a cCRE (Extended Data Fig. 3b, Supplementary Note 7, Supplementary Fig. 11a–d, **Supplementary Table 18**)  | Overlap of TF ChIP-seq peaks with cCREs

Genes (201): AFF1 ARHGAP35 ARID1B ARID2 ARID3A ARNT ASH1L ATF2 ATF3 ATF4 ATF7 BACH1 BCOR BHLHE40 BMI1 BRD4 BRD9 CBFA2T2 CBFA2T3 CBX1 CBX3 CBX5 CBX8 CC2D1A CDC5L CEBPB CHAMP1 CREB3L1 CREM CTBP1 CTCF CTCFL CUX1 DACH1 DEAF1 DPF2 E2F1 E2F4 E2F6 E2F7 E2F8 E4F1 EGR1 EHMT2 ELF1 ELF4 ELK1 EMSY EP300 ESRRA ETV6 FOSL1 FOXK2 FOXM1 GABPA GABPB1 GATA1 GATA2 GATAD2A GATAD2B GMEB1 HCFC1 HDAC1 HDAC2 HDAC3 HDGF HES1 HMBOX1 IKZF1 IRF1 IRF2 JUN JUNB JUND KDM4B KLF16 L3MBTL2 LEF1 MAFF MAFK MAX MBD2 MEF2A MEIS2 MGA MIER1 MITF MLLT1 MNT MTA1 MTA2 MTA3 MXI1 MYBL2 MYC MYNN NBN NCOA1 NCOA2 NCOA6 NCOR1 NEUROD1 NFATC3 NFE2 NFIC NFRKB NFXL1 NFYA NFYB NR2C1 NR2F1 NR2F2 NR2F6 NRF1 NUFIP1 PHB2 PHF20 PHF21A PKNOX1 PML POLR2A POLR2B PRDM10 PYGO2 RAD51 RB1 RBBP5 RCOR1 REST RFX1 RFX5 RLF RNF2 RUNX1 SAP30 SETDB1 SIN3A SIN3B SIX5 SKIL SMAD1 SMAD5 SMARCA4 SMARCA5 SMARCB1 SMARCC2 SMARCE1 SMC3 SNIP1 SOX6 SP1 SREBF1 STAT1 STAT2 STAT5A TAF1 TAF7 TAF9B TAL1 TBL1XR1 TBP TCF12 TCF7 TCF7L2 TEAD4 THAP1 THRAP3 TRIM24 TRIM28 UBTF USF1 USF2 YY1 ZBED1 ZBTB11 ZBTB2 ZBTB33 ZBTB40 ZBTB5 ZBTB7A ZEB2 ZFP91 ZHX1 ZKSCAN1 ZMYM3 ZNF143 ZNF184 ZNF24 ZNF263 ZNF274 ZNF280A ZNF282 ZNF316 ZNF318 ZNF384 ZNF407 ZNF592 ZNF639 ZNF830 ZSCAN29 ZZZ3
Column: 41586_2020_2493_MOESM20_ESM.xlsx-Supplementary_Table_18d-Unnamed_3
Caption: peaks overlapping a cCRE (Extended Data Fig. 3b, Supplementary Note 7, Supplementary Fig. 11a–d, **Supplementary Table 18**)  | Overlap of TF ChIP-seq peaks with cCREs

Genes (21): ASH2L BRD4 CBX2 CBX3 CBX5 CBX8 CHD4 CTCF EHMT2 EZH2 HDAC1 HDAC2 HDAC6 KDM1A KDM5A NCOR1 PHF8 RBBP5 REST RNF2 SUZ12
Column: 41586_2020_2493_MOESM7_ESM.xlsx-Supplementary_Table_5c-Unnamed_2
Caption: standardized ChIP–seq assays for 11 histone modifications and 2 common histone variants (Supplementary Table **5a**)  | ENCODE phase III histone ChIP-seq experiments

Paper: PMC7410828
